Source: Rummagene, which extracts columns of genes from supplementary tables. Genes are given as human symbols even where the study used another organism, and not in the table's order.

Genes (329): HEMK2, NLE1, CCIN, TOP1, NTN4, CACNA1A, OTUD5, MAB21L1, CNMD, KCTD14, MOSPD1, CD276, RBM12, CBX7, LIPC, TOX2, RIOX1, ACTN1, MARK2, NSMCE3, ACACA, CCDC91, C17orf75, RPA1, C19orf73, SLC43A2, RNF208, ZWILCH, NRIP2, FRMPD1, DISP2, TSGA10IP, ATP6V0D1, RTN4RL1, MAPK8, BECN1, CLDN6, ZNF233, CCDC144A, SSTR1, CRYM, KLF9, CBLN1, OGFOD1, MEIS3, DYM, LRRC49, FKBP11, RIC8B, EEF1A2, PUS1, ASPHD2, CDK5R1, SSBP4, PTPRA, SLC25A41, ASB16, MLST8, CORO1C, SLITRK5, RTL5, CALML3, CHMP1B, AFF2, STX17, ZNF329, KCNK15, SYT13, MPPED1, NANP, CCDC47, RBP5, KCNC2, TMEM74B, PJA1, MARS1, TBKBP1, PI4K2A, TDP1, GRIA3, ZNF470, OPCML, SETX, MSANTD4, KLHL13, UNC13A, ADRA2A, ELAVL3, MMP24, MOCOS, CYP46A1, CMAS, NECAB2, CACNB1, EIF2S1, CHRDL2, FLRT3, LIPG, ARF3, RASL10B, ORC6, RPAP1, UBE2L3, CHRNA3, IDH3A, TBC1D10C, ELMOD1, ATP7B, GAL, NDFIP2, PPP1R16B, RPS6KA5, TIAM1, FRAT2, ADCYAP1, MAPRE2, TMEM62, CRK, DNAJC5, MIS18A, SMIM10L2B, RBP4, NOMO1, SCAMP5, APBB1, ALKBH6, RTN4R, CDON, UBL4A, MEX3B, KATNB1, ARHGDIA, ARMC6, CABP7, GH1, TPX2, SVIP, MED16, RNF121, KNDC1, DDX55, MSL3, CEND1, PVALB, TLN2, SERGEF, PRDM12, CABLES2, M6PR, DHX40, ALDH1A2, MYBBP1A, LRRC4C, CIAPIN1, ECSIT, PRPSAP1, CDH3, TOX4, DEDD2, FXR2, KCNB1, PDE4C, PIP5K1C, MAGEL2, NPAS1, TLL2, LRRC37A3, TRAF3, PISD, KLHDC2, ARHGEF17, ZNF410, PRDM4, SLC12A6, PACSIN2, ABITRAM, KLHL1, CHAF1B, AP3D1, ARL14EP, OSBPL8, TRIM32, ZNF559-ZNF177, CHAC1, GRIN2D, PPP1R3E, CHP1, VPS11, IRF2BPL, OGDHL, GAS7, NEFH, FRRS1L, PPM1F, MMP21, TMEM186, ALOX15, RNPS1, TMUB2, NMRK2, JPH3, FXYD2, C2CD4C, DDX10, USP7, B3GAT1, GLOD4, GNG13, DRD2, SH3KBP1, EDN3, EDC4, APOOL, MMP24OS, TOM1L1, CA10, RHOXF1, EXOC6, HUNK, ACBD4, TAOK3, GATD3, RTF1, NAA20, MTMR4, APMAP, MPP3, TMLHE, ARVCF, CTXN1, MPP2, FSD1, MCU, CLCN7, ANKRD13D, ADAMTSL2, ALG11, RASL10A, RIC8A, CARS1, CHD3, TRIM66, SLC22A17, CD82, CPNE7, CIT, TUNAR, CIPC, TBC1D8B, PARP6, PCDH19, AP1M1, WIF1, NLGN2, CCDC92, SAMD14, NPIPB12, ERC1, TSC22D3, FSCN2, EPOP, STXBP6, RCCD1, CILP2, BBS4, TENM4, DKC1, SLC1A6, FAM168A, TEF, VPS18, CAMSAP3, ZNF28, ZFP91, RPH3AL, ARHGAP28, ABHD12B, ACSL4, GATD1, FAM135B, FAM180B, SEZ6, USP11, DLG4, RLIM, RAB2B, TBC1D25, AJM1, ZMYND19, LCTL, ZNF484, PLPPR2, PFKP, PUS7L, TCEAL1, SLC26A11, MAP2K1, GAS6, MEIS2, REM2, UNC79, DOK4, HAP1, GID4, ZNF668, NDUFAF6, KIF20B, NPAS4, KLK10, ZNF285, CALY, CNNM1, ZNF570, DNASE1L1, THNSL1, TRPC5, IGHMBP2, PKP2, DESI1, CA4, POU6F1, MACROD2, CNTN1, LONP1, PGAP6, PKNOX1, ULK1, PGAM5, GSPT1
Column: elife-70779-fig8-data2.xlsx-Raw_enrichment_results-Unnamed_388
Caption: of the adjusted p-value of each term. See also Figure 8—source data 1 and **Figure 8—source data 2**  Enrichment results of the genes in the consensus module (colored ‘turquoise’)

Genes (331): RILP, PRMT5, TADA2A, HSDL1, GID8, PCSK2, THAP10, FAM163B, KATNB1, CCDC92, SPRED1, ECD, PUS1, PPHLN1, ZNF562, HTR7, PITPNM1, SLC25A22, CKAP2, COX11, HTR2C, CACNG5, GLTPD2, SLC25A42, LDHC, ARHGAP20, WNT10B, MRTFB, SCN4A, STMN3, RBM23, DRG2, SP6, CLSTN3, ZNF653, ALG11, SLITRK1, OSBPL8, SPAG4, INO80C, MLLT1, ESRP2, TMEM245, GNE, KCNK9, ERCC6, CDKL1, ZNF512B, POLR2C, TESMIN, FXYD6, YBX2, R3HDM4, CTU2, RHNO1, ACLY, VCPKMT, CFAP410, INSL3, TRAPPC6B, VPS26B, GPR68, GABARAPL1, LIG3, SLC39A9, KIF21A, TSC22D3, EML1, SART3, UBOX5, SMIM10L2A, PCDH8, TMEM229B, SLC35E1, PHF20, CACNA1H, AMN, GH1, LSM14B, NRIP3, SLC35F2, SYTL2, RTF1, HDIP1, NELL2, SSTR3, LINGO3, GDI1, PRR14L, ZNF285, PLD6, PGP, WNK2, CHAMP1, ELAVL1, TPBGL, KCNA4, C1QTNF4, BRINP1, DPAGT1, CDIPT, ZNF132, SIM2, ANKLE2, TANGO6, KCNJ14, ALOX15, RIMS4, TCF25, LPCAT4, CSTF2, TSPAN18, PYGB, STIM1, CFAP61, PTRH2, REM2, KNSTRN, SYN1, IQSEC3, MAPK8IP3, RSPH14, AVPI1, PPP1CA, HS6ST3, MAP7D2, DNAJC24, PTPRM, NOVA1, FBXW5, INSYN1, MAFG, SHC2, SOHLH2, ELAVL3, TSC1, XIAP, PIGQ, HCN4, MAGIX, KIF5A, PIP4K2B, TTPAL, NDN, ABCA3, ANKRD16, ANO1, WIZ, TRIM3, SLC9A6, ENTPD6, CYSRT1, PMM2, AP1G2, PTPRT, UBE2O, SIRT3, ARF3, ZBTB7A, SHBG, GUCY1A2, PITRM1, MMP15, ZNF711, HUNK, RAB6A, MMP24, TUBGCP2, MZT1, RASGRF1, STAC2, CACNA1B, SYNGR1, SLC35G1, ADAM12, RLIM, IGLON5, CA12, RPUSD4, HDAC5, RUNDC3A, SLC43A2, AP1B1, VTI1A, ACOT4, VPS53, REX1BD, ASB2, CLIP3, GOT1, MCTS2, TMTC1, HLF, CPEB1, FAM171A2, RRP12, PARG, ZNF468, CYP26A1, HEATR3, SYT4, TM9SF3, CIPC, HPS4, RRN3, ZCCHC12, CEND1, SLC8A2, SLC22A17, CTCF, MOCOS, CCDC188, OTUD7A, BCAS3, MAGEE2, ELL, ARG2, PRC1, BFSP1, MPPE1, KCND1, SLC35C1, PBX4, CADM1, MAP2K4, TMLHE, ARHGDIA, DNAJA4, NPTX1, PPFIA3, ZNF835, TRIM9, ZNF263, PELI3, MEIS3, HAPSTR1, RTN4RL1, FKBP1A, SACK1D, MATK, PPP1R9B, MPP2, EXOSC2, KCNMB4, EIF1AD, SVOP, GPR158, IL13RA2, CCT8, YPEL1, EEF2K, ZNF441, SPRN, SREBF2, TCP10L, ST8SIA1, EPB41L3, PTGIS, PRPS1, TOMM40, HEXIM2, API5, SYNJ1, INVS, IDS, SUDS3, SLC25A23, PTDSS1, DPH1, RAB9B, YPEL2, PEAK1, ZSWIM4, MAP2K5, CCDC157, NUP93, PSMC1, ACSL4, TANGO2, RBBP7, SLC4A8, LIN52, PRR36, RORA, ZDHHC22, LIPG, WNT5B, THRSP, ZFAND5, C14orf132, ZNF74, RCOR2, VPS39, XKR7, ZSCAN29, MYO5B, CELF6, LIN7A, CHP1, LRRC57, AIRE, MAP1S, KCNAB3, RAB39B, CDK5R1, FAM168A, AMDHD1, G6PD, ZNF540, GIT1, RASL10B, DLG3, PRPF19, MCAT, MRM3, LCTL, BICDL1, PGBDF, ABTB3, MPND, TRIM72, EXOSC3, PNPLA5, PDE2A, CIC, EPB41L4B, MEI1, SLC35G6, BEX5, PDXK, CCDC86
Column: elife-70779-fig8-data2.xlsx-Raw_enrichment_results-Unnamed_389
Caption: of the adjusted p-value of each term. See also Figure 8—source data 1 and **Figure 8—source data 2**  Enrichment results of the genes in the consensus module (colored ‘turquoise’)

Genes (323): OXGR1, ZPR1, DPP3, TMEM132A, LBHD2, PNMA1, EIF1AX, SPTY2D1, GAL3ST3, SETBP1, DCAF10, HLCS, NPIPA5, CPEB3, MAP3K14, ARHGEF17, CYP2E1, GRIPAP1, CCNA1, AP1M1, ZNF14, TNFRSF13C, CCDC88C, PIN1, DUSP14, FBXO33, TUBB8, ALG8, MAFG, PTPRR, AFG3L2, ZNF385C, ARFIP2, PDYN, FRRS1L, DPF1, CALY, GINS1, HAUS2, CD99L2, PLA2G15, GGNBP2, CHP2, EXOSC1, IFNAR1, SENP8, HAS1, RGS9, TRAPPC9, CFAP20, OGDHL, ITPKA, CRABP1, PTPRM, FHOD3, VAPA, ANKRD24, TSPAN9, KAT14, SPAG4, ABCA3, RILP, DNAJC9, CLTC, WNT10B, POLR1E, ST8SIA2, TBC1D10C, SLIT1, TIMM22, ZNF106, MPHOSPH8, TUBB4B, YWHAH, NGB, AP2A2, TIGD7, NUP50, C2CD2L, TSPYL5, TP53I11, VSIG10L, NLGN2, OTUB1, DCAF12L2, ME3, ZCCHC18, RPTOR, SEPTIN6, STOML1, HROB, USB1, CACNG5, CAPRIN2, TTC5, FBXW2, SAMD10, RPGRIP1L, DDX10, DCX, TXNDC16, ADAD2, GSKIP, AMIGO2, HLF, SREBF2, B4GALT5, MED26, MC1R, ATRX, EFNB3, NEFH, C9orf40, CIT, NETO2, HERC1, AKR1E2, CHM, ACY3, CFAP410, MADCAM1, TUBB4A, SGSM2, RASL10B, EIF3L, SLC9A6, SEC14L6, SRSF6, FTSJ1, TPM1, CD276, APMAP, TCEA2, WDR44, IPO7, INSYN2A, GALNT9, METTL2A, CRY2, DKC1, RRM1, GNG7, CDKL1, FAM120A, ZBTB45, ABCG4, DDX3Y, FASTKD5, ESRRB, KLHL22, SCN4B, SLC8A3, TTLL12, GNAZ, ABCD2, COCH, ZFR2, GRIK1, KLHL26, ZNF331, WASHC2A, ACSL4, PPP1R3F, PDHA1, ACTN1, TIMM8A, CLPTM1, PEG3, TMLHE, MMD, CCNF, RBM12, NOTUM, RDH11, ARIH1, FLCN, ARL14EP, C15orf61, ZMYM3, TMSB15A, RTN4R, SMARCA1, DOK4, DLGAP4, GAD2, ERC1, RCN1, SYNGR3, ELMOD1, PIP4K2C, SYNJ1, PALM3, MGAT3, SYT1, DHRS11, FBXL14, CYTH2, AP1G2, OTUB2, ECSIT, ATL1, MAN1B1, HIF1AN, ADAMTS13, DCLRE1A, MIS18A, SS18L1, FIBCD1, RAB40C, PYDC1, RBP4, CYP2C8, RBM23, CKAP2, DIAPH2, CORO1C, MYO5B, TM9SF4, RTF1, POLR2A, CABP1, PRDM4, KPTN, LRRC55, PTPN3, CACNG4, LINGO1, PITPNB, TLN2, SNAPC2, MINAR1, ZNF653, CDT1, FIGNL2, ZNF382, MIEF2, ZNF426, ZNF69, ASIC2, IGHMBP2, SLITRK5, TUBGCP4, POLR3F, GRIN2A, RAB6A, PSPN, ZNF180, RNF215, ZFYVE27, EIF2S3B, TMEM59L, SLC2A14, YWHAB, ALOXE3, MAPK1, NAPA, CA4, MBD1, ATF7IP2, SUMO3, AP3B2, PRICKLE1, PPME1, CORO6, SLC17A7, SLC6A15, RASGRP1, CALM1, SNRPN, TOP1, LDOC1, THYN1, JPH4, CHRNA4, MINK1, JMJD6, KLHL35, RPUSD2, FBXL20, TMEFF1, ZNF74, FBH1, LASP1, CARMIL2, KCNN1, RAP1GAP2, KCNK15, KISS1R, KRTAP5-7, KLF5, HSD17B12, PSMD13, SEMA6B, TPTE2, ARHGAP44, CIAPIN1, C2CD5, SRPRA, TPSB2, PNPO, KLHL1, SIK2, DDN, XYLT2, UBE3B, PAFAH1B3, DBH, SCARB1, ELK3, GJD2, GEMIN4, EVL, SLC7A8, SLC38A1, BORCS8, MEIOC, SUGT1, RPA1, CHRNA7, ADAMTS10, BMERB1, SEZ6L2, CHTF8
Column: elife-70779-fig8-data2.xlsx-Raw_enrichment_results-Unnamed_390
Caption: of the adjusted p-value of each term. See also Figure 8—source data 1 and **Figure 8—source data 2**  Enrichment results of the genes in the consensus module (colored ‘turquoise’)

Genes (324): RILP, LRRC57, NRSN2, FOXRED1, RAD51, ACSL4, KLHL34, PKD1, PRH1, RPA1, GLOD4, CELF4, RDH12, GAL, GLA, RIMS4, IGSF22, TIMM10B, CHRNA5, NSMF, PARP2, ASB16, ARMCX5, CCNF, STEEP1, TEDC2, ZNF714, HOMER2, SIRAL2, MPHOSPH8, FDXACB1, TMED8, UNKL, LRRK2, MBOAT7, SNURF, OPRL1, NDRG4, MED9, PPP1R3E, SLC12A6, POLR2E, ACVR1B, SHFL, PPME1, BBS4, KIF3B, ZNF585A, SOCS7, CATSPERG, USB1, GGNBP2, PRKCB, GIT2, ALDH1B1, PGK1, PRDM11, CTXN1, SLC7A6, PPP1R37, KIF11, HAS1, PVR, KCNH4, PI4KA, UPB1, CSNK1G1, ADNP, FRAT1, APPBP2, HS6ST3, TMEM132E, ZNF69, HUNK, ZNF562, PDE2A, DIAPH2, ZNF441, DNAAF2, MEIS2, NF2, FBXL16, DNAAF9, PHF20, GINS1, SLC45A4, SHD, VWCE, CRHR1, CYB561, PARP6, TPCN2, LGMN, HTR2C, HCN2, ZFY, CEP76, SMARCA1, ANKRD26, GPR176, CIPC, TVP23A, SPRN, SLC35G1, DEGS2, RTN4RL1, PRMT5, ASAH2B, SLC2A3, LTK, FGF13, SPRED1, RUSF1, DCX, SF3B2, EIF5, USP35, FBXO10, SUGT1, HBE1, MAP6, EBP, SLN, FAM174B, TRHDE, GART, C17orf107, YWHAH, L3MBTL1, MPPED1, MCTS2, RAB14, KLHL13, PITPNM1, RAP2A, ARK2N, CBFA2T3, PLPPR1, ZNF174, TMEM117, TLL2, PRR19, TUBA1B, SACK1G, TNFSF9, TMEM38A, SENP3, USP10, PPP2R1A, KCTD13, BCAT1, FAM168A, CELF2, PRKACA, CA10, CACNG4, CALML3, YJEFN3, LIN7A, TFE3, MMD, ZNF410, ADARB1, BAIAP2, SUMO3, ZDHHC24, DENND5B, BICDL1, VSTM5, BRI3BP, TIPE1, FXYD2, TMEM62, GFOD2, CD82, STRN3, ARNT2, ZNF169, RFPL2, POLE, WASHC2A, MED26, ISLR2, SPPL3, DNAJC24, CDK17, RHOXF1, TPM1, PDZD7, SCN2B, AMIGO2, SLC24A3, STK35, MTCL1, XBP1, SLC2A6, STOML1, TMEM106C, LMO7, SKA1, NOG, SYCE1, NFE2L1, ATP2A2, ZNF287, DBF4B, SLC25A23, SLC25A15, ZNF304, MRM1, EPB41L4B, ACAD8, LASP1NB, ASAH2, NANP, TRUB1, DYRK1A, ITFG1, P2RX5, DHRS2, URB1, ZSWIM9, VAMP2, PRMT8, FXR2, TCEA2, GLCE, CHIC1, AACS, ZCCHC12, BMERB1, ECPAS, TK1, MAST3, USP27X, TRIM9, NAPG, NDRG3, ARHGAP20, DOK4, LRTM2, MAP2K5, POLR3F, SLC5A3, NMRK2, PPM1F, CTR9, USP2, GRIN1, NSDHL, GPR137C, MED6, MNT, TOMM34, STIP1, GALNT16, HINFP, CARNMT1, LMNTD2, RTN4RL2, MAP7D2, DDX24, DACH1, TNFRSF13C, MIEF1, VRK1, BRD3OS, SRSF6, PCDH19, MRPS16, ATL1, PLPP7, MTDH, CACNG5, SFRP5, TMUB2, PSPC1, SEC14L4, ZMYND11, CA4, UTP4, CKMT1B, WSCD2, NF1, WNT5B, SCARF2, CNMD, LMTK3, TCP11L1, DHRS11, RAC3, THOP1, IDH3A, NTS, EEF1A2, VPS39, P4HA3, AFF2, FTO, TMLHE, CPT1C, MMP15, SLC16A8, ALOX12B, MBD1, MMS19, ADAM11, MUC6, MAPK8IP1, HRH3, DNMT3B, ATF7IP2, ITPKA, TTC7B, RBM12, ZNF878, CACNG1, PACSIN2, PTPRE, NEUROD2, OCRL, CRTC1, DDN, JPH4
Column: elife-70779-fig8-data2.xlsx-Raw_enrichment_results-Unnamed_391
Caption: of the adjusted p-value of each term. See also Figure 8—source data 1 and **Figure 8—source data 2**  Enrichment results of the genes in the consensus module (colored ‘turquoise’)

Genes (327): SPRED1, WARS1, RUNDC3A, TOMM40, SFXN3, B9D1, SHBG, RIC8A, TOM1L1, CSTF2, CNMD, PHF20, APAF1, CACNG4, TBC1D24, DSN1, BAAT, SIK2, PIK3R2, PIN1, PNPLA7, LAPTM4B, BORCS5, DGKZ, ACOT9, MAST1, MZT1, COL2A1, GPRASP1, TUBB4A, SPPL2C, APOOL, CARMIL3, GID4, SEH1L, KATNB1, TSNARE1, SYNJ1, NUDT21, ERCC6L2, TMEM255A, UPF2, BCL11B, KBTBD6, GNG13, DHRS11, B3GALT5, TMED3, KCNG1, AMN1, TESMIN, P4HA3, ASAH2, DBP, NIN, GRIK4, RAB35, CDH24, CKMT1A, TMEM132C, ULK1, PLD6, TIMM8A, ANKRD16, PSMD12, SLC16A2, KRABD5, NARS2, MMP15, TM9SF3, LARGE1, ARK2N, THAP11, PPFIA2, RPS6KA5, FXYD6, OCRL, PGS1, TMEM63C, NR4A1, RAP1GAP2, CCND2, DBNDD1, TMEM143, BTBD1, CLCN7, DNAL4, MAP1LC3A, SYT5, ZNF563, PI4KA, FASN, ZNF830, TPX2, EIF4G2, WDR13, RANGRF, SNAP29, TOX2, RNF208, DLGAP4, PHKB, BCAS3, RNF215, ZNF493, MPND, TIRAP, CNTN1, DNAJA4, CYP2E1, TUNAR, ADGRL1, METTL2A, PTPN3, SKOR1, SIN3B, VAMP2, GRIN2D, SPATS2, PPP2R1A, TRIB3, NECAB3, SLC24A3, RNF113A, PRDM11, CSTF3, PTPN5, SEPTIN3, SHANK2, HERC1, PIP4P1, CCNDBP1, CSNK2A2, MYCBP2, ABCG4, ARHGEF17, SGSM2, LTK, SNN, ADAMTS10, ISLR2, FBXL14, ACACA, ZNF597, STK24, MEGF8, SAMM50, CORO2B, CAMSAP3, GTSE1, ACBD4, ATP6V0A1, SKA3, SUGP2, ZNF556, MCAT, CA12, PCDH8, KREMEN1, EPB41L1, GLB1L3, MASTL, SLC35F2, RCN1, RMI2, DOC2A, ZNF778, TSLIG3B, PSPC1, PCBP3, ADAMTSL2, AP2A1, NKPD1, ZIK1, PACS1, NUDT4, DNAJC5, NUDT10, CHGA, KRAS, ZNF569, DAB2IP, POLD3, CSTF2T, XKR7, LRRC10B, GPN3, FRAT2, SMPX, PPP1R3F, IFNAR1, SERPIND1, SART3, KIF23, CHAF1B, PIP4K2B, KCNK4, NPIPA7, PAK3, ARK2C, ATP2A3, L3MBTL1, PBX4, MCTS2, DGAT2, CAMTA2, LRRC37B, CTSA, SLC25A17, SLC22A17, DISP2, TOMM5, CTSF, LRRC28, WFDC2, FAM161B, FHIP1B, HOMER3, CEMIP, VPS39, CDH8, KLHDC2, DDX3Y, OPRL1, RAB6A, CFAP61, ACE, HCN4, ATXN7L3, CACNG3, ZMYND19, SLC5A3, PPP3CB, RAB26, GNAL, VAPA, GNG2, DIP2C, MCF2, TRMT61A, CYP1A1, ATRNL1, GCH1, ACTN1, ATXN7L3B, PGAP3, EBF3, IDS, MRM3, FOXJ2, EXOC6, LOC102724594, ATP2A2, LRRC57, SLC39A9, LPCAT4, POMT1, DUS1L, SGSM1, HAUS2, DCC, PTPRS, C12orf43, ARHGDIA, B4GALNT1, DGKE, NOP56, NELL2, GABRB3, PNMA3, RTN4RL1, ADAM11, GID8, NMRK1, CLEC16A, PLXDC1, ICAM5, ASAH2B, POLRMT, RASSF7, ATRN, PANX1, CACNA1C, PRMT7, PGAM5, NOMO3, YPEL4, TLL2, UBE2Z, NKRF, OXGR1, ZNF610, CBARP, SEC14L6, ARHGAP36, TTC9, DNAJC25, ZBTB7A, GNAZ, SAMD15, ARMCX1, MBD2, RHEBL1, SYT13, GOLGA7B, TEDC2, TERF2, PIF1, MORN4, AP4S1, NOG, GGN, KIAA0513, RPA1, TMEM25, ZW10, TOLLIP, ZNF215, WDR5, ACY3, GCHFR, IGFBPL1, CELF6, DBF4B, DHPS, WDR44, ADARB1
Column: elife-70779-fig8-data2.xlsx-Raw_enrichment_results-Unnamed_392
Caption: of the adjusted p-value of each term. See also Figure 8—source data 1 and **Figure 8—source data 2**  Enrichment results of the genes in the consensus module (colored ‘turquoise’)

Genes (321): P2RX5, SIRT3, ZNF77, OSBPL8, LASP1, GPRASP2, KLF5, SYT13, GNAL, EFTUD2, KRTAP5-7, RANGAP1, SLC47A1, ASAH2B, ARMC6, SIM2, TBC1D24, SKA3, TPX2, CDH22, BICD1, PPME1, DOC2B, MNT, SMPD3, ATP6V0C, SLC38A1, ZNF528, SNN, PUS1, BCR, LIG3, CYP26A1, TENM4, ARCN1, CBX6, PI4K2A, GINS3, ARSG, SCN4B, FBH1, GRK3, GJD2, EPS15L1, RIMS4, CPNE6, EDC4, DHPS, CLPTM1, COQ6, ECPAS, TADA2A, OGFOD1, LDOC1, TXNDC16, RASGRP1, SLC35C1, FAM216A, OR7D2, CNTNAP3, GNG10, HAUS2, ZNF473, MTFMT, SORD, TMEM62, KIAA1549L, NUDT4, FAM163B, RTL6, TIMP2, FAM171A2, ANKRD24, METTL2A, GAL, VCPKMT, BRSK2, DYM, PHOSPHO1, CPAP, DNMT3B, VPS39, PDCD7, ARK2C, ZNF793, ANKS1B, SRP54, USP2, RRP12, CCDC47, TM9SF2, GGT7, RAPGEF1, PRDM10, FARSA, ZNF512B, TM6SF1, ANKLE2, IFT38, ZNF367, XIAP, TMSB15A, KRT86, DDX10, ATP9A, CORO1C, ZNF219, GSKIP, ZNF28, SYNGR4, CATSPERZ, WNT11, PABIR2, OCEL1, TOM1, TTLL12, ASB8, ACACA, CORO2B, FASN, PRR36, ADGRB1, MRPL42, RHBDL3, PVALB, TM9SF3, ARHGAP36, OBI1, PGM2L1, DDX3Y, PGAP4, ZNF134, RTN4RL1, FDX2, P2RX6, RIC3, ZGLP1, SHFL, RAB3A, ACOT8, TLNRD1, MAPK8IP3, TCERG1L, CLP1, LRTM2, ZKSCAN2, GABRA5, TIMM8A, FBXW9, TECTA, NUDT11, ADISSP, COL6A1, TCP11L1, LYSMD4, KLC2, DKK1, USP47, COASY, HNRNPL, CSNK2A1, WDR44, MAP3K9, LMAN1L, ERICH5, PSMD3, CERK, ZNF106, DRG2, MMD, MPPE1, CAMK2G, NUDT10, TXNDC11, KAZALD1, SGSM2, GSE1, CHRM4, MISP, FBXO34, USB1, ZNF267, SEC61A2, CHRNA5, CAMKK2, MARCHF9, NOB1, SLC25A42, AP1G2, WAC, ST8SIA5, RLIM, CA11, CHRNA4, GLB1L2, FAM168A, GALNT16, PCDH8, DSN1, ANAPC7, MED9, MOAP1, KCNH3, VSTM2L, PCSK1N, TIGAR, ZMYND19, PPP6R1, SYCE1, EIF2S3, LARP4B, PUS7L, ZDHHC13, SNAP29, NPIPA9, CCKBR, CACNG1, GSS, GLT1D1, TUBA1B, ZSCAN29, JPH4, EXOSC3, CACNA1B, CPNE7, ZNF711, PCDH20, UBXN6, CCDC88C, NGB, ARIH1, CCDC87, TTLL1, CSTF2T, PCBP3, SLC35E4, CAMSAP3, CACNB1, RMI2, ZNF519, TM7SF3, RAP2A, CREBL2, MYADML2, NF2, DLGAP4, LHX6, CD99L2, RAB27B, ARMCX3, CD276, CYP1A1, TPCN2, XKR7, RUNDC3A, NDEL1, BEAN1, UBE2G1, INSM1, BLOC1S3, C1GALT1C1, TOX2, KPNA2, CABP1, MAPK3, AVP, CACNA1H, FKBP4, GPR83, EFNA2, CHODL, HEXIM1, MBTPS2, PNCK, M6PR, SLC7A8, WDR25, FDXACB1, KBTBD7, COL5A1, RHOV, TFF3, PLEKHD1, CFAP20, AKAP1, AHSA1, CHRDL2, CASKIN1, CNFN, CADM1, ZNF681, SLIT1, DEAF1, SLC5A3, TINCR, BAG5, PFKM, CSNK1G1, SYT7, IFNAR1, CYTH2, C19orf12, CNNM1, LONP2, BABAM1, PGRMC1, OSTF1, ZFP3, TLK2, BEGAIN, CSNK1D, CYSRT1, TIMM22, ARNT2, PFAS, EFNB3, LRRC49, DGKE, LRRC37A2, KNSTRN, GFRA1
Column: elife-70779-fig8-data2.xlsx-Raw_enrichment_results-Unnamed_393
Caption: of the adjusted p-value of each term. See also Figure 8—source data 1 and **Figure 8—source data 2**  Enrichment results of the genes in the consensus module (colored ‘turquoise’)

Genes (327): LRFN1, NLE1, SPATC1L, ITFG1, FDX2, GRIA3, FBXO3, RIC8A, DKK1, MOB2, RNF34, UTP14A, KCNJ14, NAPB, APBB1, KCNC3, ICAM5, UQCC1, SEH1L, LRRC57, WDR37, NRXN3, TMED8, RTL8B, SYNDIG1, C17orf75, SUPT16H, TNPO2, ZNF48, EFTUD2, TLK2, XRRA1, LANCL3, FSIP1, ZNF726, SPRYD3, GCAT, SPMIP5, DUSP8, ZFP90, PIF1, SESN3, KCNB1, RPH3AL, PRPF40B, ZNF468, CARMIL3, HACD3, ARL17A, ATL1, TUBB8, ATP6V0C, SLX4, UCHL3, AVPI1, ANO1, MSL1, RTBDN, N4BP1, DNM1L, ESRP2, KDM8, CHRNA3, RBFOX3, GPR179, SEPTIN6, PRPH, GDE1, NUP88, ARMCX2, RPP25, MNT, POP1, FUT1, CTIF, TGFBR3L, BTRC, EXOSC1, UBR7, NELL1, VPREB3, WDR7, GPR176, APC2, ACTR5, CHD3, MYH10, PHLDB3, DUSP14, GART, ARL2BP, CCDC120, RPS6KA6, TBCEL, SLC25A42, PLEKHD1, RAI1, INSYN1, CEMIP, MCAT, SGCG, FBXO31, SLIT1, FOXK2, APLP2, BLCAP, SSBP4, CACNA1C, RGS6, TIAM1, BABAM1, NECAB3, P2RX6, CACNA1B, CHUK, NDRG3, PSMD13, HEXIM2, SAMD10, NSDHL, ST8SIA5, TMEM117, APP, VWA8, INPP5J, GDAP1L1, DLK1, SLC35E1, NRIP2, DRG1, SCN2B, PNPLA3, UBE2D1, GLA, CHM, BAHD1, BTBD18, RBP4, RASD2, RNF43, PDCD7, RNF20, CSNK1D, PPP1R13B, BRSK1, TMEM62, MICAL2, TUBGCP4, PDE4C, SPATA2L, ZW10, FRAT1, RAD23A, PDE4A, UGCG, ZSCAN2, CCNE1, ANKRD42, ATP8A2, CSTF2T, ACTR6, RAP1GAP2, CABP7, LMO1, GIT2, AP3M1, RAB37, KCNQ2, POLD3, TLE6, PDPK1, CPLX3, MED21, CELF2, KLHL1, CERS3, AKAP10, ARSG, NMT1, DDX6, CCNY, SLC37A1, NPIPA7, XKR7, ZSWIM3, GH1, BEGAIN, GEMIN7, NDRG4, FAHD1, UBOX5, KRTAP5-8, PITPNM3, TMEM191C, DESI1, HABP4, FBXL20, LYLDT1, NDFIP2, MMP15, CYP27B1, CDIN1, CSTF3, PSMD12, TXNDC11, MIEF1, DOP1B, LIN52, GPRASP1, MEIOC, GABARAPL1, PHLPP2, ZNF587B, B3GAT1, SC5D, MARK4, ZNG1F, TBC1D22A, ABHD8, INSM2, FERRY3, C11orf87, RC3H2, GPN3, PPP1R3E, DCAF10, AMIGO2, PLPPR3, SETX, RAC3, TUBB4B, EPS8L2, SLC35F4, DBH, SHD, VRK1, ASPHD2, DAGLA, DACH1, THAP10, SLC8A3, CACNB1, TM9SF4, GVQW3, MYBBP1A, GLCE, CHP1, P4HA3, COL6A1, CRY2, STEEP1, AFG3L2, GALNT9, ABR, GPR137C, PPTC7, CAMKK1, ZNF562, WFDC2, SCN4B, TESMIN, CNIH2, SPOP, SNN, RETREG3, OLFM1, DPH1, ZC3H7A, GINS3, HCN4, CCNDBP1, RANGRF, KCNJ6, SPPL3, KCNAB3, AKAP1, DYRK1A, TMEM132D, PCCA, UBE2I, IPO5, ASB8, NUDT11, DNAJC25, PPP2R2D, PPFIA2, FAM156A, ALKBH5, DCAF11, PDZD4, TOP6BL, RFK, ARC, MLLT1, CMTM1, JPH4, DGKE, AP5S1, ESRRA, AFG2B, CDC123, STK26, SRXN1, LIPG, ZFP64, NTN4, ATG13, ESCO1, MLST8, NCAN, TIPE1, GPRASP3, FLRT2, GPR19, TULP2, CYB561, ACOT9, TPTE2, MMP24, CLEC4G, CHGA, NUP50, MEX3B, SIPA1L3, RAB6A, APBA2, SLITRK4
Column: elife-70779-fig8-data2.xlsx-Raw_enrichment_results-Unnamed_394
Caption: of the adjusted p-value of each term. See also Figure 8—source data 1 and **Figure 8—source data 2**  Enrichment results of the genes in the consensus module (colored ‘turquoise’)

Genes (327): ZWINT, FBXO3, ASB7, FAM110A, ABHD12B, CYP24A1, KCNH6, PCP4, BEAN1, STOML1, MOAP1, FKBP4, RAB40B, STK24, SLITRK5, TLNRD1, SIM2, SRC, CCDC184, FASN, B3GALT5, ELL, PIN1, CDH8, PVALB, FSD1, SLC6A15, BMAL2, FMNL1, RGS9, GRIN3A, CHRDL2, TSC1, RMC1, ACTR5, MEI1, XK, DYRK1B, CAMKK2, WDR45, PDCD7, SPATS2, HSPA12A, NMT1, TLE5, CTSA, PKP3, PCNT, EEF1A2, ACE, MAGEH1, KCNJ12, HPRT1, RNMT, DPYSL4, SACS, ME3, NACC1, GARIN5A, TTI1, MZT1, APMAP, ARMH4, ALOX12B, CACNA1I, FANCA, TDRD9, RAD51AP1, DKK1, PSCA, DGKH, MAP2K4, SC5D, CDH3, RPS6KA4, CAPN5, PISD, MAPK8IP1, MYO5B, RAD51, KRTAP5-9, BORCS8, MTFMT, ZFP91, CAPRIN1, DPCD, SAMM50, LMO7, CCDC157, SAMD15, CUX2, KPNA2, NPIPA9, FRAT2, PGM2L1, MEIS2, SPATC1L, TUBB8, BEX1, ADCY9, DUSP8, TINCR, PDE4A, BAIAP3, CMTM4, SIRT3, CBX8, SYNDIG1L, YPEL1, UQCC1, TTLL12, PRR36, LIAT1, SCAMP5, CBLN1, B4GAT1, SOCS7, KIAA0753, ANKRD54, POLR1G, NDEL1, SHANK3, SLC25A14, ZNF248, ZG16B, ZNF575, ARHGEF17, UPF2, RHNO1, SNAPC2, SUSD1, ZC3H7A, TFAM, GLCE, RACGAP1, HACD3, SENP8, HUNK, TRIM66, BCL11B, MPHOSPH8, TSPOAP1, ST8SIA3, NSMF, BMP4, DHRS2, ADAM21, PHKB, SLC30A4, FAM216A, JPH3, RNF6, ZNF814, ZNF821, INCENP, PNCK, CCDC177, SLC7A6, RABGAP1, PGP, GNPNAT1, ALOX15, ALOXE3, MMS19, MAP1LC3A, TXNDC11, SSBP4, ZGLP1, MEIOB, RTF1, BRMS1L, RASGRF1, CADM1, ZNF519, SYT12, AMDHD1, MNT, REM2, MAST1, RAB3D, GGT7, GSG1L, MIEF2, ZNF592, UBE2L3, RTL8C, NEU3, NEUROD2, EFL1, FAM117A, ADAMTS8, SPAG4, ZNF845, RSL1D1, THUMPD1, SSTR2, IDS, KDM2B, PTPRT, TMOD1, GCNT1, RASL10B, RTL1, DYM, DCAF4, ZNF503, ENTPD6, ATP23, GTSE1, EIF4ENIF1, RAP1GAP2, TM9SF4, UBE2S, CAMK1D, C19orf73, SMARCA1, BORCS5, NSMCE3, ANO5, TGM1, SIK2, PTGIS, IPO4, AZU1, ZSCAN29, L1CAM, PANK2, PRKCG, FASTKD5, TMEM25, RNF113A, PFKP, KIF23, CDH22, DPF1, ULK3, RIMBP2, FEN1, CIAPIN1, GPR176, BRD3OS, GNG10, DIAPH2, NALCN, MYG1, UNC79, CDKN1B, PSPN, FOXK2, FLRT2, NPTN, KLF5, DDA1, CAMKK1, SGSM1, GSPT2, SLC37A4, TUBG1, CNTN5, SOHLH1, ZNF689, HAUS2, DCAF11, POLE, GRIA3, NELL2, XIAP, OPRL1, TSHZ3, PKP2, KRTAP5-1, CRK, HPS4, ACBD4, DYNLT3, CCNDBP1, HAPLN4, HDHD2, PLK5, GID4, ADAMTS5, LHB, SLC35G1, NSF, FADS6, ATP2A3, ZMYND11, PKNOX1, IQSEC3, DBF4B, MED26, MTMR4, IGHMBP2, ARMCX1, ZNF711, ZFYVE27, NIPAL2, GALC, ANO4, CKAP5, MAP2K1, VSTM2B, CWF19L1, KREMEN2, ATP2A2, BMAL1, AP1G2, PSMD11, KRT17, ALDH1B1, GATD1, RPAIN, EPX, COL2A1, PPP1R37, EIF2AK4, FRAT1, CACNB3, LMTK3, UPF3B, SLC5A3, GPRASP2, PPME1, TTPAL, SORL1, HPX, TP53BP1
Column: elife-70779-fig8-data2.xlsx-Raw_enrichment_results-Unnamed_395
Caption: of the adjusted p-value of each term. See also Figure 8—source data 1 and **Figure 8—source data 2**  Enrichment results of the genes in the consensus module (colored ‘turquoise’)

Genes (327): CCDC86, L1CAM, TMEM121B, ESCO1, TCEAL1, NRXN2, HEATR3, UCHL3, ENTPD6, CMTM1, SEZ6L, GLTPD2, TBC1D22A, KCNA5, CCDC47, PPIP5K1, UNC13A, GALC, FDXACB1, TSPAN9, ZNF839, SPATA2, DISP2, TBC1D16, ASIC1, REXO1, NIPSNAP3B, LY6K, SLC29A2, KCNH3, PABIR2, CTXN1, VAMP2, KLHL42, RNPS1, CPEB1, COG1, ITPKA, CCDC106, GGT7, FKBP11, ANKRD27, ADAM21, CTU2, SFRP5, GTPBP3, HSD11B1L, KCNT1, DDX6, OCRL, PSMD3, EPOP, ALPK3, INCENP, SLC37A1, TBCD, ASIC2, CTXN2, CREBL2, FBXO22, KITLG, LOC102724200, YPEL2, ALOXE3, PITRM1, CAPRIN1, SLC32A1, XRRA1, SLC16A7, MYH10, MAP3K14, RNF24, MED6, TPCN2, NCBP1, ZSCAN1, DZIP1, TM9SF2, CACNG5, PITPNB, EIF2AK4, MMP17, CASK, NAALAD2, SREBF2, EIF3L, XKR7, CDKN2D, YWHAB, LRRC56, PRR14L, PFKM, MAP2K1, FGF8, CORO7, GPRASP3, RSL1D1, HSP90AA1, TMEM38A, TPBGL, TXNDC16, SEC61A2, SMARCA1, RPP25, MPND, GRK2, RTN2, IL17RA, MORN4, CAMKK1, TIAM1, CD276, PSPC1, UBASH3B, CTSD, CYP1A1, PRRG3, PGAM5, SHFL, ZWINT, CDK8, CCNE1, ACBD4, SCAF1, RAD23A, SLC12A5, RSPO4, PGM2L1, CELF6, RNF43, HAP1, SPRED1, LYLDT1, XRCC1, FDX2, RNF215, GCHFR, SMIM10L2A, HACD3, LOC122526780, TGM1, HEXIM1, ELAVL3, EIF3C, RABGGTA, TM2D3, ZFYVE1, C15orf61, PKMYT1, LONP2, PPP1R16B, MBD1, RBM23, USP51, CA7, AQP11, BMP4, SHISAL1, MPZL3, RPRML, TCP10L, DNMT3B, CCDC3, FAM156A, DCAF12L2, FLYWCH1, ARMCX2, INTS5, INIP, MTMR4, VMA12, GOLGA8H, TGFBR3L, CHAF1B, PPM1F, ADSL, DYNLT3, FGF14, U2AF1, GGNBP2, UNC79, IER2, SORL1, PCNT, ANKRD29, TMEM62, PISD, KCTD17, GMPR2, PSMC4, HS3ST3B1, DGKZ, FAM168A, ALKBH5, ASPG, AREL1, ANKRD34C, SLC43A2, PRUNE2, SYNGR3, AHSA1, WDR5, SLC2A13, KCNMA1, IFITM10, PDZD8, ARSG, PHF20, TUBG2, POLR2C, STARD5, SPATA7, IGF1, TLL2, CACNG8, KCNS2, RAB40A, TM6SF2, JPH4, HLCS, SLC38A1, LDAF1, SPHK2, GSPT1, ASPDH, STMN3, MAPK1, LZTS3, KIF23, UBE2D1, LRRC49, GNA11, RRP12, MAGIX, PSMD13, CES3, TRPC6, CTIF, ZNG1E, UGCG, NCAN, ZNF25, IGSF5, CFAP119, FAM234B, RHOF, HYOU1, IGFBPL1, PHYHIPL, MPPED1, SLC2A6, DOK5, EFNA2, CRB3, CARMIL3, BTBD10, STRBP, HECTD4, PNPLA7, MYCBP2, RNF34, ANAPC7, TRIM3, NEDD4L, DNASE1L1, HS6ST2, VPS53, FANCF, P2RX5, PDZD7, DACT1, ARCN1, SACK1G, GSS, KCNH6, ATP2A3, CSNK1D, ELK3, NAP1L3, OTUB2, ITFG2, CPAP, C19orf73, CDKN3, RNF121, MYADM, SSTR1, UNKL, CYP46A1, ELL, TUBGCP4, SPINT2, STS, NRIP3, SRSF6, TMEM255A, ADAM11, CSTPP1, ZC3H7A, CHRDL2, ITGA3, PPTC7, CDH3, AKAP11, PSMD7, NKPD1, FRAT2, CEND1, MYO5B, TANGO6, KIAA0753, LARP4B, SPIRE2, KCTD2, CALCOCO1, CSTF2, ZNF519, OPCML, PDHX, STK32C, ERC1, KLF5, RNF113A, TMEM59L, UBE2G1, KCNB1, ZMYND11
Column: elife-70779-fig8-data2.xlsx-Raw_enrichment_results-Unnamed_396
Caption: of the adjusted p-value of each term. See also Figure 8—source data 1 and **Figure 8—source data 2**  Enrichment results of the genes in the consensus module (colored ‘turquoise’)

Genes (332): COPB1, TGM1, HOMER3, TCF25, EPN1, TDP1, DTX1, CDKN1B, GPR137C, XRRA1, PRMT1, MAP2K1, JHY, DAAM1, RRP1B, SLC37A4, KREMEN1, NUDT4, TMEM74B, PNMA3, VPS11, LYPD5, LMO7, TEX30, CUX2, RSL1D1, KLF16, CES4A, SFXN3, PIN1, NPAS4, NTHL1, TAL2, DISP2, EEF2K, PWWP2B, MBOAT7, ESCO1, UNC119, PDE2A, PPM1F, SLC27A2, LRRC37A, GDE1, EPB41L1, VAMP1, LRRC4C, GRP, MAP1A, ADNP, DDX24, NTRK3, PRDM15, CDT1, PPP1R3F, SEL1L, OPTN, PDK2, CA11, BEX1, UBE2D1, ANKLE2, CBLN4, KCNIP2, ZSCAN18, SPIN3, LTK, PPP4R4, MFSD12, TRIM37, TM9SF3, ZNF653, ARHGAP36, ULK3, ACP2, PRMT5, PFAS, ZNF280B, VPS13A, TP53BP1, INSYN1, RABGGTA, KREMEN2, CDKN3, GLG1, LASP1, MINK1, PHLDA2, APAF1, DNASE1L1, C1GALT1C1, BAHD1, ZWILCH, LOC122526780, CACNA1A, RAB6A, AMIGO2, BCO2, UQCC1, WDR37, DNAJC5, RAB37, GRIN2B, CHRM4, MED31, TNFRSF11A, PPFIA3, MYO5B, GOLGA7B, MAPK8IP3, SMARCD1, SULT4A1, SKA3, FMNL1, CKMT1B, CHORDC1, AP3B2, CARM1, PDE4A, GGT7, SUSD1, HAPLN4, NANP, DDX6, CACNG5, HSP90B1, OTUD7A, NPEPPS, DENND1A, ANGPTL6, LRRN4CL, DPY19L2, ULK1, N4BP1, HSD11B2, ARF3, SHISA9, PIP4K2B, ABCA3, KCNS1, SHROOM2, DHX40, TMEM179, UBE2G1, MAP1S, IER2, RASGRP1, CDC123, IL17RA, NR2E3, ZFP37, YWHAZ, TOX3, UBXN6, WASF3, UTP14A, APC2, CDH22, ARMCX5, DYRK1A, SNAPC2, SCAMP5, TCEAL1, HES7, KANSL2, ARHGDIG, RFPL2, ESRRB, VPS26B, RPA1, GEMIN4, ZNF385C, SPNS2, CAMKK1, WDHD1, CBX5, TFAM, OPA3, ADAM20, WNT5B, ENOX1, RTL6, CILP2, SSTR2, CATSPERG, GSS, TMEM266, TSPYL2, ZMYND19, SVIP, KIF3B, MAP2K5, HS6ST3, PDHX, RCVRN, QTGAL, KLHL35, CHRDL2, COL5A1, PI4K2A, RTL8B, TIMM8A, OBI1, CDIP1, NDRG3, ANKRD29, GPN3, ANKRD13D, TUBB4A, CCNDBP1, LRRC4B, MSL1, GSPT1, SEC23A, DIP2C, GGA3, AP2A2, ASB8, POLR3A, CCDC6, BIRC2, GH1, THAP10, SSTR3, RAB40B, PRPF40B, NANS, RHOV, CAMSAP1, ERCC2, PRPF19, ASPHD2, FAM133A, SMARCA1, MTMR4, LMNTD2, CNTNAP3, RHNO1, BOLA2, JOSD1, DHRS11, TNFRSF13C, PRMT8, TMEM25, ZNG1C, RRP12, MIEF2, ADAMTSL2, PRKCG, PKP3, SPATA7, TANGO6, CACNG4, UCHL3, DOK4, ACTR5, WDR7, MAP3K10, SYNJ1, CCR10, AMBRA1, UBASH3B, ARFIP2, HUNK, MINAR1, REX1BD, PTPRT, RRAD, PLD6, DEPDC5, CACUL1, ELK1, ATP8A2, ADRA1D, TOP1, TPBGL, BICDL2, PTGIS, OSBP2, TRAF3, TSHZ3, GPATCH1, PEX26, HAS3, HEXIM1, MBD1, ANO1, MLLT1, KCNN1, PTHLH, STX1B, NOP9, BBS4, AKR1E2, DDRGK1, KDM2B, TTC39C, TMEM132E, L3MBTL1, RASGRP2, SLC25A17, MEX3B, TAFA5, ZNF33A, SIM2, TTC9, CDK16, EXOSC1, CMTM4, SLC9A6, IPO7, NMT1, OCEL1, KCTD14, BCL7A, RTL8C, WDR4, ATP2A3, PPHLN1, TUBA8, SGSH, THEM6, DCAF12L2, RIOX1, CTSD, CDK17, GDI1, LBHD1, CPNE6, RBM11, B9D1, BEGAIN
Column: elife-70779-fig8-data2.xlsx-Raw_enrichment_results-Unnamed_397
Caption: of the adjusted p-value of each term. See also Figure 8—source data 1 and **Figure 8—source data 2**  Enrichment results of the genes in the consensus module (colored ‘turquoise’)

Paper: PMC9005191 (part 43 of 167)
